Paper: PMC8577789
Source: Rummagene, which extracts columns of genes from supplementary tables. Genes are given as human symbols even where the study used another organism, and not in the table's order.

Column: ppat.1010037.s007.xlsx-FigureS2d-Unnamed_0
Caption: ≤ 0.0001. All data used to generate the graphs is provided as source data (**S3 File**)  Source data.All data used to generate graphs in this manuscript.(XLSX)  Click here for additional data file
Genes (8): WIPI1, HSPA5, IFI16, GABARAPL1, DDIT3, ATP6V1C2, BHLHA15, SESN2

Column: ppat.1010037.s007.xlsx-Figure2g-Unnamed_0
Caption: ≤ 0.0001. All data used to generate the graphs is provided as source data (**S3 File**)  Source data.All data used to generate graphs in this manuscript.(XLSX)  Click here for additional data file
Genes (5): AMN, SPARC, CALR, CUBN, FCGRT

Column: ppat.1010037.s007.xlsx-Figure7b-Unnamed_0
Caption: ≤ 0.0001. All data used to generate the graphs is provided as source data (**S3 File**)  Source data.All data used to generate graphs in this manuscript.(XLSX)  Click here for additional data file
Genes (5): CAMP, LTF, IL1A, DDIT3, STARD5
